Paper: PMC11868562 (part 1 of 4)
Gene lists read by software from the paper's tables and supplementary files (Rummagene). Names were converted to human gene symbols, whatever the organism studied; row order is not kept.

Column: 41540_2025_498_MOESM2_ESM.xlsx-Acne-Gene_symbol
Genes (844): SLC46A2 IL37 PCSK2 MFAP3L UPB1 LIPG PLSCR1 MCEMP1 TENT5C PHACTR1 ADGRL3 RASSF4 CNTN1 FGFBP2 RORA SPRR2B DOK3 CNKSR2 CD1D KYNU SLC44A5 LYN CDH12 PTN IRF1 SLC26A3 NAMPT CCL2 NTAN1 CD86 SERTM1 CLEC4E PRSS23 CD53 SYNPO2 IL20 CSF3R MMP9 OTOGL CHI3L2 C1R SCIN IL18BP BASP1 C1QB KRT9 GLIPR1 TNFRSF11B PANK1 PDPN PPARGC1A SELENOP LDB3 DOCK2 PITPNC1 GPR68 ALDH6A1 GPCPD1 CTSC GPR183 CCR2 IL6 CNTN4 MCOLN3 IRS1 IRF8 ALDH1A1 ICAM1 CD48 PECR FYB1 APOC1 BCHE NR3C2 CA6 TLCD1 TTC39A MOGAT2 CD52 BCKDHB S100A7A FOXC1 EVI2B ALOX5 IL1RN KRT16 TLR1 GAL PDZD2 ADAMDEC1 WARS1 CXCL10 GAN TNFAIP2 CD80 H2AC8 SOCS3 TSPAN8 TLR4 JAK3 ELOVL3 CLIC4 PCTP GJB2 CLEC4A MYO1B CCR7 EVI2A SELE IL4I1 CRAT DDC FREM2 ISG20 C5AR1 KLK13 CCL8 SLC6A14 IL17A FCGR3B TMEM255A LILRB1 PREX1 CD163 PGRMC2 KLHL6 GBP1 RORC GSTO1 PNLDC1 PILRA ADRA1A GALNT6 CXCL5 FDCSP ECRG4 DSG3 SPP1 ABHD5 ECM2 SERPINE1 APELA SASH3 MAMDC2 PTPRO PTPRC LPIN1 SLC26A7 CSF2RA ZNF91 RGS18 PI15 CXCR4 CXCL8 DOK5 SERPINB4 ALOX15B C1orf162 RGS16 LILRA2 C14orf132 GPR84 PTPRG CLDN8 PLEKHH1 ACADM ZNF273 SNX10 KRT4 POLR3G THY1 FCN1 SLC39A14 CXCL2 TMEM176B IRAK3 NCKAP1L DDO ESRRG VNN1 KMO GZMA DHCR24 HS3ST6 CD300LF CD209 EMILIN2 IGFL2 BEAN1 SERPINB9 DACH1 TNC MT1H CDH3 LGR5 MT2A TGM2 PSAPL1 MT1F DIRAS3 NRP2 STRIP2 FABP7 TMPRSS4 ITGB2 ZNF675 CD24 UBIAD1 MBOAT2 DGAT2 MOGAT1 MCL1 MRC1 FDPS ANGPTL1 GPR171 TFEC CST7 SLAMF7 IKZF1 HAS2 PRSS3 EMX2 IFI16 TMEM91 MARCO TCN1 SCG5 ARL11 FLG2 NLRC4 LILRA3 AACS SH3BGRL2 ST8SIA4 MPEG1 STING1 PKIB RNASE2 CCNA1 ADAMTS5 CALML3 CCL13 SOX5 C5orf46 NSDHL PAFAH2 SEC14L4 HPSE SULT1E1 PLAT TMEM165 HAVCR2 MSMB IL7R AIF1 PLTP CHEK1 KBTBD8 MMP1 G0S2 TMEM97 SLCO4C1 ROBO2 ID4 RHCG FERMT3 ST6GAL2 CXCL1 HSPA6 CPM IL36RN SIGLEC10 AZGP1 RNF144B HIF3A RNF128 TNFRSF10C NEBL SLC7A11 AR COL15A1 MMP10 MMP3 GFPT2 TYROBP CD93 RNASE4 IL17F ARPC1B DHRS2 CARD18 GREM1 GNPAT REEP6 SAMD9 MNDA LTF HSD11B1 TNFRSF1B ACSS2 EMILIN3 GATA6 TRIM55 PRSS27 LILRB3 SAT1 UPK1A PLCB4 ERO1A GCA RIPOR2 ALOX5AP OGN SORBS2 TNFAIP6 PROK2 MS4A6A ALCAM ZNF254 TMEM163 PLIN5 GAPT CTH KRT6B KRT79 WIF1 IGSF6 TRAT1 LYZ CCR1 CDC25B PLAC8 AFF3 SERPINA1 STEAP4 OSMR FFAR2 PLEK LAIR1 TNIP3 MMP12 SIGLEC7 FBP1 HS3ST3A1 HACL1 CXCL3 CYP4F2 PLA2G2A PDZK1 SLC26A4 CLIC6 FGR MACROD2 LSAMP RDH11 SLITRK4 H3C6 PTPN2 LY86 GPR15LG C1QTNF7 MS4A7 CLEC4G SEMA3G PTGES SNX20 ARHGAP9 NABP1 IL17RB PLA2R1 RFTN2 GZMB KRT15 BMAL2 JAML CR1 F12 GKAP1 ACP6 EML6 ZNF43 AQP4 CYP39A1 FGFBP1 MSR1 TSPAN6 SGPP2 IFITM1 GMFG GPD1 NCKAP5 ARK2C C3orf80 MMP19 SLC2A3 HAO2 TAGAP BEND6 IL4R MT1HL1 CIDEA PMVK LILRB2 C3AR1 GDPD1 STEAP1 SPTLC3 RGS9BP LPXN SLITRK6 HYKK RNF150 JADE1 SLC25A18 GBP5 NNMT IL24 BCAT1 FAR2 PM20D1 PNP ACOX2 PTX3 PPARG CYB5A ZBED3 SERPINB3 KANK4 MT1E MMP16 CDKL2 S100A9 AKAP5 LDHD KRT77 SSPN SERPINE2 ORM1 SORD FCGR2C STXBP6 RERGL PANX1 CSF2RB BTC UPP1 ATP6V0A4 SPRR3 LILRA5 FRZB SLC27A2 PNPLA3 LILRB4 HS3ST1 CCL20 OLAH GLRB THBD CALHM5 TM7SF2 UNC5B SCN7A MGST1 FA2H LILRA1 SERPINA3 CST6 THRSP RAB3B KLF15 RAC2 PARP9 AGPAT3 CLMP KCNT2 CHST11 CECR2 ACSL1 ADRB1 THEMIS2 PDE8B FPR1 RALGPS2 SOAT1 UBE2QL1 HILPDA VMP1 FCGR2A S100A12 CNDP1 SLC11A1 LTB IL33R OSM CTSL FPR3 ACSM3 CFB ADGRE1 PPID CTSZ DHCR7 MPZL2 MRAP DOP1B ZBTB16 FUT2 TFPI2 OLFM4 PAK3 ADGRE5 LAT2 CDK5R1 CYP7B1 CARHSP1 CD44 ADGRG2 SGK2 LCE3D LMNB1 FAXDC2 MT1G PAPSS2 DKK2 ALDH5A1 DCT ELOVL4 ITGBL1 CYBB SELL CCDC71L ADAM8 CD14 BPY2 FPR2 ITGAX PSMB10 CFP CLEC4D S100A8 MUC15 PKLR SLAMF1 NCF2 HCAR3 HLF TNFSF13B DNASE1L2 PON3 LCN2 CMTM2 COL4A1 TMEM116 LAPTM5 RASSF6 CEMIP EDN3 SLC3A1 HMGCR PIEZO2 HCK INSIG1 RHOH MYRIP LCP1 C9orf72 C3 SC5D NLRP3 SYPL2 EIF4EBP1 CCL18 PDZRN4 ADGRE2 LCE1B SAMSN1 KNSTRN APMAP CCN1 PDE6A IL19 CYP19A1 TIMP1 CXCR2 LCE1E ELAVL2 DAPL1 BCL2A1 MCM10 SOSTDC1 ACAA2 AGR2 FCAR LRRC17 CPEB3 MSN PPARA ZBTB44 MT1X RGS1 SLA KCNJ13 THBS1 SLC43A3 MX2 IL1B PKM IL18RAP GABRA4 TRIM2 IL20RA EPSTI1 ALDH1A3 TRPM1 SPRR2G MSMO1 CYTH4 PXMP2 PRXL2A SRD5A1 AXDND1 IDO1 APOL1 TF SSBP2 KRT6A APBB1IP GPLD1 ACER1 ABCA13 PXMP4 PPM1K LY6D CD47 CYP4F3 ZC2HC1B ANPEP STAT1 AVPR1A PROM1 CYP27B1 TIMP4 SLC25A27 PDHA1 AWAT1 ACSBG1 NRG1 BIRC3 TMEM47 LY96 SRGN MYLK PCSK1 TLR8 CCRL2 IFITM2 SLC46A3 ENO1 GLUL MEGF10 FIGN PTAFR C2CD2 VCAN CFAP70 IL36G FAM20C TYMP CYP3A4 PEX11A CLU CLCA4 COCH PIK3C2G ELOVL5 RRM2 RECK HCLS1 PCK1 IFITM3 MUC1 COTL1 EBP PRRG3 HMGCS2 S100A2 PI3 CXCL13 CCL21 SPTLC2 TLCD4 CMBL GPR65 CCDC146 HGD CH25H AMD1 IGH LCP2 PXDN RUBCNL CLSTN2 WDR72 CCL4 ADAMTS1 HADH AQP3 TRIL AGPAT1 CD28 HMGCS1 GK5 PLAU AREG MT1M OSR2 C1QC ACACB CD69 FBN2 MICB ADAM19 SLC14A1 HSD3B1 ENPP5 CTSS ASPRV1 POSTN BCAT2 SGCG FCMR SERPINB1 ITGA8 IL26 OLR1 COL14A1 TMT1A DMXL2 CAPN8 PAMR1 SLAMF8 CD300A ACOT4 ULK4 TREM1 ADTRP CORO1A CD274 S100P CYTIP FADS2 CXCL6 UHRF1 ARHGEF28 PKD1L2 ARHGDIB TMPRSS11E S100A7 ARFGEF3 GLDC GLIS3 CYRIA IGSF10 NRXN1 IRAK2 ATP1A2 ACAT2 GLIPR2 MEDAG CUX2 ZNF117 VSIG4 HEATR4 MGAM PIK3R5 FASN EDIL3 CTLA4 TMT1B IGFL1 CDKN1C SLC30A10 PNLIPRP3 MS4A4A SPRR4 SERPINA9 CCL19 LRP1B SYNE1 SAMHD1 CD83 NCF4 MYO1F BRI3BP CASP5 CLEC7A HAS3 SELPLG MLANA RERG FITM2 CYBA SLC20A1 ETV7 AKR1B10 VNN2 CCR5 OMD LRRN1 RAB31 C16orf54 TOX3 H1-2 TDO2 TMEM254 FAM20A FLG LPCAT1 NUAK1 ANXA1 TET1 FCER1G CYP4F8 NR4A3 PTGS2 SOX6 HP DNAH8 ITGA4 SLC7A7 PCDH7 PGF WNT2B NCEH1 ADAM12 CDKN3 WFDC12 IGFBP4 DBT CHP2 PLP1 ZEB2 PLAUR

Column: 41540_2025_498_MOESM2_ESM.xlsx-AD-Gene_symbol
Genes (1461): SLAMF6 KCNK2 IFIT3 KREMEN2 GSTM3 REC8 ST14 JAKMIP2 SGK1 NMI CSF2RB ADAM23 UPB1 UGT3A1 RETREG1 DOK7 TGFBI PPP4R1 SULF2 ALOX15 PSMB10 C1QTNF7 CXCL13 AQP3 BIRC3 SLC2A6 HK3 FZD9 IFI44 CXCR1 CD274 CNGA1 TMEM165 THEMIS ANKRD31 SLC25A25 TIFAB CCR8 BOC GABRA2 CCL19 ETHE1 CDH3 GNLY PMEL CFAP90 LIF IL13 EPHA8 KCND2 MMP1 SH3TC1 DTHD1 TMIGD3 WDR64 WNT7A ANXA10 RHCG C2CD2 SCARA5 C2CD4C PABPC4L FMO2 SEMA3D GDNF ADA2 SP6 ADGRG5 CHP2 KRT6B CD5L DLK2 KRT8 NAP1L2 SEMA3E NKX3-2 RAC2 SPATA9 IRF8 SYDE2 PIK3R5 ULBP2 JAKMIP1 CDKN3 HMGA2 ADAMTS4 CD38 NES PACRG ID4 CMPK2 CLEC4A FCHSD1 IFI6 FCN1 CLEC4C SYCE3 FBLN1 C6 TFEC TEX15 ZIK1 NPY5R STRIP2 CHRNA6 LGR5 TEDC2 PHLDA2 MFHAS1 CCL18 KCNJ15 ZNF559-ZNF177 ITPRIPL1 ANKRD30A SLC16A14 SLC5A6 HS3ST3B1 PTX3 PAIP2B CYP1A1 MGARP ICAM1 GPLD1 OR2A7 TRABD2A CACNA1H ICOS C1QTNF1 CYP2E1 SGCZ OSMR GSX2 IL12RB1 PCDHGB3 POPDC3 APOL1 NTRK2 SLC6A14 SCN2A VEGFA LRP8 GCM2 UNC13D SELE XIRP2 SLC12A3 ST6GAL1 HBA2 UGT1A10 ARPC1B CH25H ADM2 GGT5 C9orf152 CCL2 WNT2 UPP1 FABP7 KCNV1 SRGN SERPINA12 HOXA10 FCAR VSNL1 ENPP5 FHL1 C10orf67 NOCT CDC25B WFDC3 APOL6 ZNF878 EGF CRIP3 IL27RA ZNF229 TRIM40 LIPH CTSC SPATA24 PLAC1 ZSCAN18 FAM241B SNAP25 CCR2 APOBEC3A PDCD1 F12 MYO3A SLC7A9 AIM2 PRSS27 FERMT3 CD53 CORO6 PTP4A3 WDFY4 SLC22A31 FHOD3 KLHL5 HS3ST3A1 TDO2 HERC6 PNP IL4R ZC3H12A CTLA4 STRA8 SPMAP2L ZNF439 CD83 SLC26A9 DEFB4B SPINK6 LPCAT1 CCR1 CXCL6 GREM2 COL6A6 JAK3 ELFN2 IRF9 SOCS1 RBP5 SPRR1B CXCR3 OLR1 CLVS1 CHAC1 SEC14L6 COTL1 AGAP2 MCM10 DAW1 P2RY10 CAPN14 CCDC88B COMP FCRL3 RET ALDH1A3 ANKRD29 ZNF320 SYT12 AUNIP MICALL2 CLCN1 KPNA2 IL36A PNPLA3 SERPINB12 CLCN4 FGFBP2 GLRA3 TMC8 LRRC55 GPR183 SLAIN1 CD177 IL17C CA1 PTPN21 RRAD CSF2 RAB31 GCNT4 CYSLTR1 TMC1 SHISAL1 LYPD2 GREP1 NXPE2 EPSTI1 RHOBTB3 CXCL1 CCK CYP2W1 NUAK1 CLEC3B CD200R1 NOS2 CACNA1I SLC2A3 CPE ULBP1 NAMPT IL32 ELF5 LURAP1L RNASE3 SLC38A5 MAP4K1 AGR3 VNN1 NELL2 ZNF717 BGN TTC7B IGLON5 LRRC20 ACP7 CIITA OLFM1 GMFG PIWIL1 IL12B TRAT1 S1PR4 C10orf71 GLIPR1L2 MSC ECEL1 LYN SLFN12L AMOT TMPRSS11D RUBCNL CDYL2 ADAMDEC1 RTP4 LGALS2 MILR1 OSTN MMP10 BMAL2 HOGA1 CAMK4 FGFBP1 BMP3 CHRM4 ITGAM ANKRD2 LCE3A TGFB2 MTTP ELMOD1 CES1 NRTN HS6ST3 AP1S3 HRH3 GFRA1 HSH2D HTR4 CCR4 CA4 S100A8 SEC14L3 HBA1 TRIM47 MGP TREX2 SPIB FAM133A HTR1B LY6D OLFM4 SHISAL2A LCK SPRR2G KCNN1 DEFB103A TSPAN8 WIF1 C19orf38 ABCG4 ZNF835 SERPINB1 S100A7 WFDC12 CIMAP1B TCL1A MYH13 OR2I1 GRM3 LILRA5 INA LTF CCL3 HOXA6 XCL1 TG WNT5A IGFBP5 CD1D SLC22A16 TMEM45B SCN7A GALNT15 WBP2NL NR4A2 MMP9 CEMIP DPP4 THRSP IKZF3 CNTFR ZNF404 FABP5 ZBTB16 TMEM232 SYT16 MX1 SERPINB4 SOX2 TAP2 EFR3B GAL CBLN4 CYP2C9 ADH7 EPHA2 HEPHL1 AGBL4 ADAMTS12 FOXM1 C1orf105 NAP1L3 ZNF831 RAET1G GALNT6 NABP1 TOX SLC4A7 ZNF491 UCHL1 FAM78A GEM MAFA CCNB1 P2RY6 PLAT SAMSN1 IFNE CD101 ZNF208 BMP5 LINGO4 FGR RGS1 LDLR CDH18 CYP1A2 EPHB2 SCAND3 NR4A3 HAPLN3 MMP12 RELB TCAF2 PI15 FIBIN PELI2 ZNF135 IL22 OSM S100A7A CCL17 MMP16 FOSL1 ANXA13 PRSS3 ZNF385B CHAD HTR3A CHRNB4 UMODL1 ZNF366 TNFRSF10B C10orf62 ELANE MACROD2 HSD11B1 PTGES HCN4 CCL1 THBS1 CNTN2 CNFN FAT1 SLC46A2 IL20 APOC1 IGFBP3 COL22A1 PCK1 KCNG1 EPCIP LTB NOG S100A2 HCLS1 CNGB1 KRT36 SPRR2B SLCO2B1 PCSK5 SLC30A2 OAS1 TNFRSF11B MLKL CLDN3 ZYX CDX1 TNFRSF9 RNF222 PLIN1 CXorf65 TMCO5A RERGL CTSW PLEK CROCC2 ABCB5 SHANK1 TAS2R60 CCDC60 MYOM2 RGS7BP TGM1 MYEOV MECOM PARP12 DKK4 CHRNA5 ALB CD6 TNFSF8 PSMB9 SIGLEC10 SNX10 OLIG3 IL2RG ADAP2 HLA-DRB1 GNG4 ADCYAP1 GSTT2 ADH1C PITX1 LRG1 PGF KCNK10 CLDN14 IL13RA2 BATF3 ADAM19 NYAP1 ENTHD1 LILRB4 DOCK2 TIGD3 PEG3 PRR19 STING1 CA9 KRTAP8-1 PDZK1IP1 GLRB F3 KRT16 ADH1B CARD11 FRAS1 TUBB6 PYGL SERPINA1 CYP27C1 IFITM1 PTPRC S100A12 LTA PTPRE TNFRSF12A PDZK1 TEX101 PLSCR1 LRFN5 CDC45 CTPS1 NTM EPGN IKZF1 GPR55 ZNF385C KCNK13 DUOXA1 MMP3 SAA2 TXNDC8 LONRF2 MDFI HSD17B13 ANKRD45 GZMB EPOP GJA3 NETO1 CLEC4G PYDC1 CRB2 KRT3 KCNG3 C12orf75 TREML1 SFN CDKN2A SCN2B CCNE1 SLC52A3 IDO1 INSYN1 HAS3 CTSL IL15 NCAPH CYP8B1 GRM8 ADGRF1 PAEP FOLH1 CLDN8 TBC1D3F HLA-DQA1 S100A11 H2AC4 CSRNP3 FUT3 USP43 SP5 ZDHHC15 UGT2A1 WFIKKN2 SLC16A1 EGR4 LILRA1 SOX7 OAS2 IFI35 CD300LF CHRDL2 CHRNA9 ISG15 CFAP74 PDYN CCDC110 PI16 UGT1A7 PLAC8 WNT2B ASPN GALNT8 PKIB NTRK1 CD244 GUCA2B H1-1 ISG20 IL20RA PLA2G4B NR3C2 AJM1 ZIM2 BTC CARD6 CHAT PLAUR PDPN PTPRD TIGAR C8orf34 GSTT2B RGS16 OAS3 FPR3 SERPINB9 ZNF737 C14orf132 TNFSF11 TXNIP ACADL CD48 RAI14 OGN H2AC17 NETO2 OR2W3 PLAU ETNK2 ITGB6 ODC1 CDH20 CACNA2D2 SOWAHB ADRB1 TBX20 MT1M CSTB CHN1 CCL8 RSAD2 ADAMTS16 STAT3 IL22RA2 FUT6 IL10RA MTNR1B MESP2 RELT ITGAX ANKRD34B PLA2G2A CD1B GPR171 TAFA3 ST18 AWAT2 HEMGN SOST ENKUR GDPD3 JAML MEI4 STAC2 RASGRP2 GJB4 SGSM1 ZAN MX2 ZNF728 ENO1 TNP1 SCD5 CPA2 NGF ZNF667 FAM234B MYO1G RNASE13 CHRNE SERPINB11 KRT13 PDZD7 TIMP4 SMOX FREM2 MMP19 ACHE ASIC2 IL24 CDH12 HYAL4 GJB2 CNKSR2 LCP2 NLRX1 SIAH3 SACK1A NFKBIE P2RY4 PTAFR TGM6 DCN TMEM255A SLC26A4 GPR4 SH2D5 RPS6KA4 MAP1LC3C MMP25 CDH2 TBX5 ITGB2 PAK3 ADGRE1 LCE3C PLEKHG7 TRIM10 NKG7 HRH1 TMPRSS4 SLC20A1 HBEGF PLA2G2F TLCD4 TGM2 TGM3 PSME2 CHST1 CGAS CD40LG H3C1 RASSF9 CPXM1 GDA KRT6C KRT31 SLC22A10 ERMN CHI3L2 TMEM132A UHRF1 MPZL2 SPRY4 TESPA1 BEST3 VMP1 KRT18 CYP2S1 OXTR TMEM8B CCL13 GCH1 DHRS9 CLTRN ELAVL2 FXYD5 UPK1B HAO2 FER1L6 ITGAL CXCL2 RBP2 PTGS2 CD226 SPOCD1 DIRAS2 TTC24 HOXB5 SIGLEC7 KCNA3 LYPD1 MATK PYHIN1 CD8B2 NRP2 SKA1 CDH4 ZNF726 ADH6 CYP4X1 AKR1C3 GGH SCNN1D SCUBE1 UBASH3A CFAP251 CACNA1S CD96 TEX11 IFI27 PLBD1 CREG2 PI3 IL34 SERTM1 MT4 HTR7 TNNT3 FGF17 IL12RB2 CSPG5 TMEM132C PDK4 C12orf56 LCE3D ZNF730 CYP2J2 CCL5 HS3ST1 TMPRSS11F CD3D AEN PRRG3 MSMB SECTM1 ADM TNFSF10 CD80 FGD2 IRF1 HAND2 GIPR CD3G ZFP36 EVA1A LRP1B GABRR1 CEP126 NR4A1 NHLH2 PHYHIP FADS1 ZBP1 CXCL17 HS3ST5 SELL TPPP2 GPR15 RAB3B FBXW10B ZYG11A PLA1A CST7 IRF7 RGMB SELPLG CD36 PLA2G4E GCNT3 CLDN23 FNDC1 TNFSF14 FOLR3 MICB B3GNT6 CPT1B SLC9A3 CA3 SCIN IL2RA FOXE1 LRRC59 CXCL9 IGFL1 SOCS3 PRF1 FAM153A CD164L2 TRPV6 PLA2G4D GPR149 KCTD16 TAC1 SLC35D3 GAL3ST1 GZMA IL10 HNF4A SLC22A8 RDH16 SYT6 KRT15 CHRM2 MAP3K14 SIGLEC9 C5orf46 NUP210 NLRP3 BRINP2 EHF FCER1G TMEM63C AKAP5 CLDN16 XPNPEP2 DBX2 COL4A1 GXYLT2 TRIM22 FADS2 SPRR2E SPOCK2 SGIP1 SERPINE1 RSPH1 TIGIT SLAMF9 SEMA3B IFITM3 EDA LGALS9C ZNF285 HS3ST4 ATP12A BCAR3 TMEM278 SLC4A11 FGD3 RNF128 RGS9BP KRT6A FZD2 CHRM1 NEUROD2 RORC IFNG ZNF486 FCRLA FAM111B PDE10A GPM6A SCML4 FAM13C MAPK11 SH2D7 CEP55 CALN1 TBATA PTPRR CISH CA2 VENTX STAT4 EFHB SCEL APOL3 ACP5 ZNF536 PALM CNTN4 GPR15LG IFRD2 CCR7 CADM3 ELN DOK2 CAPZA3 PLXNA4 AKR1B15 PLPPR5 DEFB103B FUT7 NDRG4 LCN2 CTNNA2 HELZ2 DHFR DYRK3 GAN LCNL1 LYZ GSTM5 PLEKHG2 OMD ARC KLHDC7B HRH2 ITK IL23A GPR158 ALPL GPD1 FPR1 FBLIM1 ARHGAP9 ELOVL3 SELP CD180 EDN2 SNCG CDK18 NFKB2 ALDOB LIMD2 KLF15 PLLP C5AR2 XCL2 FLG2 PPP1R3C TNIP2 ZNF677 TPBG CDH22 SYT5 CCL22 SMCO2 NOL4 HS3ST6 TNFAIP6 AIF1L GABRB3 SH2D1A IFI44L EIF4EBP1 ADAM8 ADGRB1 LFNG AFAP1L2 CD247 FUT2 CDH16 CCL20 CFAP57 RGS20 SYT1 TEKT3 CRTAM SASH3 DEFB4A TMEM191C PTGDR2 IL37 KERA EPHA6 MOXD1 PXDN CRNN HOXA5 TLL1 PRSS37 PSG5 CFAP99 OASL SBNO2 IL18RAP DCC UGT3A2 LHCGR DLGAP2 PARP14 GBP1 KRT77 ZNF676 PITPNC1 POLR3G PLA2G3 EBI3 SYNPO TMC6 EN2 GABRB2 LUZP2 IL1A SPRR1A FABP6 CLEC9A DLGAP3 GSDMD SCO2 NCAPH2 CCND1 PCDH11Y GAP43 IVL TNFSF18 HGD CLEC2A IL6 RELL2 CAMP PNMA3 AREG SLITRK5 GALNT5 DBH ICAM5 TRPM6 TMPRSS11A PCDHGA8 SIT1 CXCL10 STEAP4 ABCB11 TNFRSF21 FMO5 CLEC10A APOL4 S100A9 SPRR3 PAX1 DTX3L SNTB1 PROB1 FOXP3 PRLR AQP4 IL7R PKMYT1 PCDH10 NXNL2 ELF3 IRAK2 PRKG2 GPR65 IFI16 CD1C CLEC7A KRT40 THY1 ST6GAL2 LILRB1 VWA1 SPAG17 SYT9 SHCBP1 SLN LINGO2 MSN CCR5 ACKR2 COL21A1 SLC25A48 COL6A5 CPA6 RUFY4 TREML2 TXN PCSK9 SLC22A15 SUSD2 CYTH4 FOSB ANGPTL4 PPP1R16B IL33R TUBA1C IL4I1 FSCN1 BCL2A1 CD69 KSR2 ZNF626 PAK5 ZSCAN4 CXCL11 SNX20 ECRG4 OSR1 CLDN1 RFESD PLCB2 TNFRSF10A CFD SFRP4 CLCF1 TMC5 ZNF610 HUNK IL21R CIB2 TMEM132B CLSTN2 COL15A1 MAOB NPAS1 SLAMF7 PITPNM1 TREM1 CXCL8 COL4A4 PRSS53 SPRR2D SP8 LILRB2 LEPR IGSF10 KLK6 MXD1 CYP27B1 HRNR PARVG SPINK1 TNFAIP2 CCL7 ZPBP CDH26 MLC1 SERPINB3 IL19 SERPINB13 GFUS PCDH8 ZNF727 CD3E MAST1 EPHB1 KCNA7 HPCAL4 SERPINA3 ABHD12B SLC16A3 CCL4 ARL14 ANGPTL5 GPR68 DRGX ZBED2 PTPRO ANKRD20A1 APBA1 GJB6 SCGB3A2 GNA15 LCE5A ZC3H12D FAM227A CYP39A1 PRKN ZNF665 SLC1A5 EDIL3 SIRPG TCIRG1 LIPG TMEM108 GPRIN1 S100P GBP5 ZNF415 KLHL6 EGFL6 UNC5A OLAH ASB4 TRIM55 NOD2 TRIM15 NEURL3 MFSD2B RAET1L SLC9A7 ANKRD34C TNC NPIPB6 TMPRSS6 MAB21L1 CDK5R1 IL36G STPG2 CSF1 CD8A PRSS35 HOPX SCCPDH TNFRSF4 PRKCQ HRCT1 SPRR2F PSG4 MATN4 SH2D2A GLT6D1 PCDHA13 AKR1B10 SRXN1 RNF212 TMEM191B CD300C KRT17 CDC25A FRMD5 OR9Q1 CCN5 IL26 IGFL4 GSG1 SLC5A5 MMP13 TRIM58 XAF1 TRAF3IP3 OGDHL CXCL3 SLC8A1 FBN2 RHOH SYNE1 TNIP3 PECR SPRR2A CYBRD1 KCNK6 SLC4A3 SAA1 DCDC1 DNASE1L3 CHRNA3 SLAMF1 HABP2 LGALS9B PGLYRP2 BCL3 PRDM6 SVIP B3GNT3 SLCO1A2 ADAMTS7 LCE3E RPS6KA6 C7orf57 BATF ST6GALNAC1 LIPN APOBEC3B ALOX5AP PRICKLE4 FCMR RASSF6 CD7 TENM3 CARMIL2 GRAP2 SLC4A8 AQP9 ERBB4 ANKDD1B SYT8 PTPN7 PSG2 AADACL3 NPY1R TYMP MELK KLK1 SYBU CD28 LGI1 KYNU ZNF471 SORCS2 CST2 ATP2B3 SSUH2 SLC26A3 ZNF14 DSC2 BCO1 FASLG GABRD LOXL4 KLRF2 RRM2 LAIR2 SLCO5A1 IL17REL TCN1 ARSF DOC2B TPSG1 SLC25A41 C11orf96 VCAM1 TNNC1 FAM110C TTC39A CD300E PRSS22 SRD5A2 DSG3 SPECC1 TNFRSF1B CD2 TMEM229A PARP15 CXCR4 LGALS3BP CSMD2 RND1 WNT6 ZNF534 NMNAT3 CFAP45 MYBL2 PARP9 C1QL4 HES6 NPIPB7 RASAL3 DRD4

Column: 41540_2025_498_MOESM2_ESM.xlsx-AK-Gene_symbol
Genes (1898): MPZL2 GLDC NPTX2 COQ9 IL4R CMPK2 APOC1 ZSCAN31 FBLN2 LVRN DCUN1D5 RSAD2 ATF7IP2 GBP6 GJB2 CAVIN2 IL1A HSD17B2 HOXA13 GOT1 BIRC3 LRATD1 MX1 DIXDC1 CYP4B1 FNDC4 LDLR SLC25A34 PIP SAMSN1 REV3L UBA6 CCN6 KCTD15 PKDCC TSC22D3 CILP ANKRD50 RUNX1T1 CALD1 RHOB SH2D1A STXBP6 CFH RFTN1 ORMDL2 HOXB3 ABCA5 HOMER3 CALML3 HADH AGO4 CCL22 ILRUN SCO2 IGFL2 ALG13 ACOT7 SOCS3 BAG1 ME1 CMTM8 ABCA8 DORIP1 ARFGEF3 XDH PCYT2 OLA1 IFRD1 HSD3B1 MRGPRF WDR47 SEC14L4 NECTIN3 ETHE1 DLG2 H2BC12L BRI3BP SERPINA12 CCDC146 RIPOR2 LRRC2 CLEC2B FAABTP TUBA1A POR OAS2 CXCL11 MPP7 CYBRD1 ECM1 GPX3 SUSD4 GART AGAP1 EGR2 HGD PIPOX F2R FKBP9 PLAGL1 NKTR AOC3 WNT5A SLAMF7 SLCO3A1 SC5D SPTBN1 S100A7A BUB1 GDPD2 HECTD4 CAPN8 C11orf96 ADGRD1 PMP22 ACSBG1 RGS20 ACSS2 TSPAN6 KLF11 GATD3 PCDHGA4 PEX3 TPH1 FBLIM1 PER2 LRRC10B RELL1 TDO2 DHRS11 UBE2C SLC1A6 UBE2QL1 HLCS PDLIM3 KIT CHI3L2 TCEAL7 TIMP2 AIFM1 ZP1 PFKFB4 H2AC6 TACC2 WDFY2 PAPLN GUCY2C MAST4 AREG PDGFRL CCN5 DSTYK EFEMP1 CLDN23 LIMCH1 SSBP2 SCEL DOP1B BLNK PARVB ROS1 ERAP1 DUSP5 BID ANKRD29 COL21A1 GPR155 DDHD1 CX3CR1 ZNF568 C1QTNF2 MGP SFXN1 CCL19 LPAR1 KPNA5 PARD3B KANSL1L CHP2 SLC25A35 BAG2 PAX5 PSME3 LDHD C14orf132 BRD10 SUSD5 HYCC1 BOD1L1 ZNF440 CIDEA H2AC8 LGALSL LSP1 CEACAM1 SCGB2A2 ST6GALNAC1 NR3C1 CYP4F8 HOXB6 IL17D ACP5 TLCD1 UBE2F PI3 BCAT2 FDPS CLDN11 ADAM22 CMBL DKK1 NUS1 GPX2 SERINC2 MSX1 PECR NOP16 C1orf53 SPINK6 NPHP3 AXL SRD5A3 CHPT1 HIBCH LHFPL6 CCNF RASAL2 AGR3 GATM ADRB2 HMGCL PCDHB16 PTGES MECR GOLGA4 CP TNFRSF19 ENDOU MC5R DDIT4 NSMCE4A PCSK1N OLAH MYH14 NLRP11 RAB3B TBX15 TMED5 ARHGEF7 ENTREP1 HMOX2 KIF13A ABHD3 SLC19A3 ELOVL5 MLLT11 MLKL RABGGTA DOK4 HYAL4 BTBD16 C19orf33 MATN4 ANG FAXDC2 IRX1 CDO1 SLITRK6 OAS1 KPLCE FABP6 CRAT GPAM PIAS1 BBOX1 DENND4C FBP2 TIMM10 PDE4DIP KRT6A UNC5B PCCB CHST2 IL20RB NOL3 GPT2 ABCA6 GALNT12 SYPL2 GRPEL1 LY6E AGTR1 AGR2 DNAH14 UBR4 SLC25A15 DHRS9 CXCL1 COXFA4L3 PDPN PNLDC1 SLC22A15 PDK1 MBOAT2 ARHGEF12 LRP4 GLMP GSTO2 FAM169A HPSE CLDN1 FHL5 ZNF345 SERPINE2 LONRF1 ACAD8 GDA CIB1 ASAP2 XCL1 ADH1B AGMAT GAL3ST4 ATP6V0B LAMTOR4 FERMT2 ARL5B TCF7L2 TNFAIP6 PIR SH3RF2 TCN1 HOXA10 MCTS1 FAR2 NDFIP2 UPK1A SRGAP2C ANKRD35 BDH1 FBP1 ANKFN1 TMPRSS3 FBN1 ARSF TMEM132C GOPC ISM1 CHI3L1 FNDC1 ANO1 SPRR1A PPA2 ZNF107 G6PD ACADL CALN1 PUS10 GALNT15 SLC26A9 SLC30A10 TGM7 UACA CNTN4 DYNLRB2 MYOC DIRAS3 KYNU ANK2 KLK10 ZFP36L1 KLF9 PHYHD1 TNNT1 FADS2 CDK5R1 TENM1 RHCG TMTC1 KLF8 HRCT1 SORD HBEGF NEBL ICOS FOXG1 NETO2 ABCA9 TMPRSS4 NCAM1 P2RY10 KLK6 SGCG ZNF658 LAMB2 PREPL DACH1 SLC15A1 ADCYAP1 EID3 TKT P2RX7 TXNIP PMVK ADCK1 PCLAF SNCA ITGAL SENP6 WNT2B GJA3 ADGRA2 HENMT1 PTPN14 BHMT2 CEP55 HSPB2 DSC1 PERP CTPS1 LCE3D TYMP TPM2 ECE2 CCL21 NANOS1 ACADVL FASTKD1 DCN NFAT5 ALDH3A2 CD28 CLYBL SERPINB9 PRUNE2 QKI PFKFB2 PPP1R1A PDGFC RASAL1 PITPNM3 ADTRP BTC SNX2 EPHB2 SUPT20H FNIP2 FYB1 LYPD6B NEGR1 PDE7A TMEM132B SLC26A7 ARMCX1 CNFN POU3F1 GDF10 EMILIN3 GPR18 MCOLN3 LYZ GIPC2 LRRC17 LTB PYHIN1 ARHGAP28 PLLP HELLS SLC39A9 KRT24 MPZL1 BCAP29 CCDC80 PLIN5 SLC31A1 RGS9BP HEY2 RHOBTB3 ANKRD33B IDH2 KLK12 SVEP1 ALDH1L1 ZNF85 ZNF43 THRSP RRAGD LIPG NSG1 CD200 HLF IGLL5 CEP126 SNX13 OPLAH FLNB NT5DC1 MCRIP2 RALGDS ACAA1 SLC3A1 FABP4 CD44 CXCL10 RAB15 UPB1 TAC1 PPARG INSIG1 PTGFR DAPK2 SLC25A17 DHRS7B HSPD1 PKIA PSMD11 STS PRKAA2 MAML3 GBA2 SORT1 TMEM41B PIK3R3 ACLY PDZD2 KRT9 IL24 DHCR24 LPCAT3 AGTRAP CD274 SCARA3 CD247 SYT17 PEG3 AHNAK FN1 VGLL3 CEP19 CNGA1 PTHLH EPHB6 TMEM237 LRCH1 ANGPTL4 SH3TC1 CTSK SOAT1 RCL1 ALKAL2 ACSS3 SLC46A3 ITGBL1 KRT13 CXCL13 NFE2L3 EPSTI1 SGCD PTN CDK5RAP1 KIF2A PRLR ST8SIA4 SESTD1 SLC16A10 AKAP13 ST6GALNAC4 CNDP1 SELE MYOCD HEATR4 PIP4P2 SKI SRPRB IL12RB1 TUBG1 GPRIN2 PSPH KCNMB4 RECK OMD CFAP251 SAMD4A PHLDA1 ACSL3 RAPGEFL1 FAM3B SERPINB13 ISL1 ABCA4 OLFML3 DNAJA3 CDA KRT31 SEL1L3 GPNMB KIF20A COQ4 CD69 ELAPOR2 MRAP KBTBD8 FYN HIBADH KLRB1 ID4 MMP9 DUSP1 CALHM6 PCSK2 COL11A1 TMEM135 RAC2 CEP43 DDO WFDC5 CFL2 ACTN1 GK3 IRF7 VAPA NQO1 CHAC2 CAPS ACSM3 SPAG16 MCCC1 CXCR4 SCAF11 CHRDL1 SPINK1 CTSC ZNF395 HPGDS PRDX2 PTGS1 SAR1B PLIN2 CCL27 AURKA PTGDS NQO2 ST8SIA1 SOX5 KY PDCD4 CRIP1 ZC2HC1B TLCD2 SDC4 MIGA2 COMTD1 C3orf52 JMY FGFR3 TBC1D20 PDZRN4 TPD52 FGD5 ITGA4 S100A9 MTOR SLC51A HMGCS1 PAK1 IGFBP5 EXPH5 CHP1 SLC27A4 NAP1L3 SPTAN1 ULK4 PADI4 SELL TST FBLN1 TIFAB CSF2RA DTX4 CTDSPL2 KRT77 SPRYD4 CYP3A5 ENY2 ACACA LRP8 CERS6 MOGAT1 IFNLR1 DEGS1 PDHX CCNB2 EDN3 CDKL2 PPM1B LCK PDZK1 ZFPM2 ALOX12 SCIN TAGLN3 H2BC12 MPDU1 DLX1 OSR2 CYP2J2 GAS6 ADAM23 FOXQ1 ABI3BP FUT3 ITPRID2 PDGFRB HS3ST3B1 DMD SLC25A27 EPHX2 VCAM1 SPARC ALOX15B PLSCR4 SLIT2 AGPAT3 CGN PPIF DCD WASF3 FADS3 PPP2R3A CH25H SAMD3 PNP VNN1 ARHGEF28 VPS13D MVD CAST RTN4 WDR4 IL1B CALHM5 ANKRD18A GABRA4 PLAC8 TIGAR INSM1 HINT3 SNRPA1 SPCS3 CCDC50 DLC1 NR3C2 SREK1 PLEKHG5 PARD3 PAMR1 OPTN CPXM1 LGR5 CDH3 C8orf88 ADAMTS5 CRTAP ITGB5 SYN2 MYCBP2 TIMP3 SLC12A8 C12orf56 FBLN5 CDKN2A EML1 S100A4 JAK3 CRIPT ADGRL3 ADRB1 BCKDHB TMEM163 SLAMF1 CLU MTCH2 SRD5A1 SPC25 ZBTB20 MERTK ELAVL2 ZNF703 ORAI1 SORBS1 MTFP1 JCHAIN CAB39L PITX2 WDR77 TGFBI UBFD1 IGK TMEM254 DNAH8 TNC TNMD LAMP3 CHN1 CARD18 C3orf80 DBN1 TMEM200B NDP PCTP ACTR3 AIM2 HAS3 PROX1 IGFL1 DIO2 CARD6 SCCPDH ANKDD1A KRT79 UCP2 SHCBP1 BEX5 TOP6BL TPPP CYP2R1 C5orf46 GAN ACTR3C EXOSC3 TRIM7 CHRNA9 GPR15LG DSC2 ULBP2 BCL2A1 C1QTNF12 RERGL HTR7 HS3ST3A1 C1QTNF7 COL4A4 NPL DCHS1 PRKAR2B CDC6 SLC8A1 BORCS5 CFB KIAA1217 TLR4 ABRAXAS1 DAAM1 MARCKSL1 LRFN5 ATP13A5 SEMA3E DPAGT1 LCT SLC29A1 GPR171 NAMPT HK2 PTPN3 DENND2D KRT75 GNAI1 GALNT6 LCE2B CD83 TNPO1 OSBPL6 BPY2 STK17A LAMB4 SERTM1 CPA4 RNASE4 FASN F10 MFAP4 NPTX1 CDKN1A H1-2 ARHGAP25 TNFRSF21 SGSM1 CD53 IDI1 SPRR2G CCBE1 GTSE1 GJB6 FBXO16 PTGIS WNT16 NOCT SLC5A6 PCM1 VIT DCTN5 SLC16A1 CPQ TREM1 COX7A1 GCLM ZNF652 SP5 JAKMIP2 PRELP COL8A1 RRM2 EML6 MFSD2A CDK5 SLC26A3 P2RY8 SLC39A8 CLDND1 FKBP11 GREM2 LIPH OTUB2 FA2H EIF3F LGALS2 CORO2B MRPS16 TENT5C ITPR2 GK5 PXMP4 ZNF385B ZEB1 PRIMA1 HACL1 FGF13 KPNA2 ARID2 SERPINB4 GSTA3 FBXW7 COTL1 GPD1 DUSP6 ALDH1A3 KLHL6 PHLDA2 GUCY1A2 IL13RA1 RASEF SPRR4 C1orf21 MAGI1 TMEM43 ARHGEF26 PELI2 FSTL1 CREBRF KIF2C AAMDC CCL5 FGFR1 AACS ETFDH MEF2A MMP1 CRY2 ZNF677 PLD1 PDXK ADAMTSL3 CCN2 PCSK1 PHACTR3 RAB23 TMEM63C KCNK7 ATP6V0A4 DHCR7 NPC1 CNOT4 PXMP2 FILIP1 KCNK2 PITX1 TMEM108 TMPRSS11D NFASC TMPRSS11E DESI1 SPOCK1 SNX1 PLP1 SOX7 SPAG4 RAPGEF4 ZNF704 C11orf87 NMU TF IRF8 ARHGAP6 GPRASP1 IGSF6 PID1 REEP6 LY9 MAP2 PGAP1 CTH CNKSR2 HSD17B7 ARL14 SRXN1 LCE1B CCDC86 ABCA13 RAB2A MPRIP SLC25A20 SERPINA1 WNT4 STAR AKAP5 SLC25A11 CDCA2 CCL4 SLC44A1 GSN SLC15A2 TCP11L2 CADPS COA1 TRPC1 SLC6A14 MXRA7 PEX11A MS4A1 C6orf132 XK SGK2 MITF GM2A GALNT16 MZB1 ABCB5 TMEM97 DKK2 PRSS8 SYNE4 RORA KANK2 PGM5 NDUFV3 SHC3 PGF TCIM MROH1 LYVE1 CA6 SNTB1 GOSR2 NR1D2 PCOLCE2 PDGFD SPIDR PAIP2B SAP30L MYCL SLURP1 AKR1B10 PRRG3 CDON BST1 DMAC2L IKZF2 SLIT3 CPT2 RHEB GPRC5B DHFR RRAD NTN1 HUNK ADGRL2 SMPDL3B STXBP5 COLEC12 LMO3 SCGB2A1 PNPLA3 PC CARHSP1 LOXL4 BBLN SASH3 MANEAL TMEM33 LOX TDRD12 FLT1 ARMCX4 S100A8 MEST HIPK2 JDP2 OASL CD1E PI15 ADGRG2 PLAC9 SAMD9 AKAP12 ERO1A EDIL3 MCM10 ARG2 SESN2 IDO1 PSAPL1 SDC2 RAI2 PNLIPRP3 ELANE C1QTNF3 NLGN4X AK7 PIK3C3 ECHDC2 TMOD2 SPX ISG20 TNFRSF18 CDK6 ADIPOQ CCR5 RFC1 MAMDC2 CAVIN1 PPM1K FKBP7 KDM5A SLC25A1 JPT1 SLC30A9 ODC1 CYTIP IGFBP6 ACKR3 OTOGL PON3 ACVR1C ECHDC1 LAIR2 MGAT4A MRPL12 NR1H3 CTLA4 KIAA0513 UTRN CLEC7A NTAN1 CUL4A NRXN3 TPPP3 ABCG1 OTUD1 PDK4 CYP4F22 METTL21A KNSTRN GREM1 AKAP9 TACC1 MAP1B ZNF165 IL7 NCBP1 NTRK2 N4BP2L1 LCN2 SRGAP2 TSPAN2 MTMR11 PNPLA5 EIF3M HERC6 IGFBP2 SLC7A11 MLIP KRT6B NYNRIN NPY1R TM7SF2 CHRNA1 PTPRC PAX3 NEK6 LZTS1 IGF2BP2 ZNF117 RALGPS2 SH3BP2 PWWP3B CCL17 MEDAG CLSTN3 LIFR KLF5 ACE2 POSTN MAML2 BMPR1B ECH1 NADSYN1 ATP5MC3 C2CD2 TRPM8 FAM149A PLPP4 CAV1 MIMS1 RSPO3 GATA3 ARHGAP5 RAB12 H2BC9 SLAMF8 HOXB7 ELOVL4 STEAP1B AGPAT1 TAFA5 ATP12A EBP APOL1 ACSL1 MSMO1 SETD3 NABP1 SLC44A3 WNT2 CCL18 ALDH3B2 SYT8 IL27RA INSYN1 SESN3 ASPN DGAT2 PCDH9 PIK3AP1 HSPA2 SACK1A FOXC1 PTPRE TMEM255A CENPU PDHB PCK2 DSTN NEXMIF KCNT2 CD3G CTHRC1 MBNL1 GNG11 TFRC MED6 KIF14 FAM221A PLN TLCD4 CD27 DCXR ACP6 CCR7 CYP24A1 SLC35A2 CNRIP1 SOX6 SNX10 SLC60A1 TLCD3A CD52 SLC41A1 CES4A SLITRK4 GZMK SLCO4C1 COQ8A DLX2 AGPAT4 YLPM1 CSTB TGFB1I1 APMAP AXIN2 KLC3 SPRR1B GNPAT SLCO5A1 FOXN3 SGCE ADCY2 SPP1 ZNF256 SLC7A5 PTPN22 CERS4 DCBLD1 EBF1 KLHDC7B RIT1 LTBP4 TMT1B AFF3 CYFIP2 ADIRF NFIX SIX4 IVD FIBIN NAB1 MOGAT2 FOXP2 ZNF91 SMAD4 TNFSF13B MFSD12 MSRB1 MOCOS TNNI2 TOM1L2 GPM6A JCAD SDSL GBP5 AKR1A1 PEX13 RARRES1 TMEM171 MAPT MBNL2 ASPA HOXC9 LGALS3BP MMAB HMMR PGRMC1 SUGT1 MELK SPNS2 CDC20 CHCHD10 PHYHIP CDC42SE1 TSPAN8 CYP4F2 DIP2C ENPP5 PCDHB6 COL1A2 DCLK1 SCN3A DACT1 PRSS23 GPR183 ACAA2 FOXE1 PRG4 L1CAM CHEK1 FOS LPIN1 SLC2A13 SAMM50 PSMA5 TNFRSF4 XG SHISA9 BCL2 P4HA2 HOXB2 XAF1 S100A7 ID1 DUSP4 ZFHX3 CD2 PLA2R1 C1orf122 IL17RD IL18 BHLHE22 SMPD3 PDSS1 ANGPTL1 ELOVL3 YME1L1 DLGAP5 TNNC1 PGBD5 SLC25A33 FBXO22 TMEM100 SERPINA3 LSAMP EOMES FAH RNF130 IGH DMRT2 MRPL14 CDHR1 ZXDB FOSL1 DNMBP BLTP3B KRT4 HMGCR POPDC3 GPR65 HNRNPU RALGAPA2 STMN2 PM20D1 CNTLN MOCS1 MEOX2 CCNA2 TIMM8B IFI44 LUC7L3 MARCO BMP4 ZNF521 CD3D DNAJB4 CAMSAP3 KCNJ15 UBN2 DNM1 MLXIP CENPN WDR72 ENC1 LRRFIP1 CRTAM ADAMDEC1 FCMR H4C8 EBF2 ARHGAP29 BTD CKB ADAM28 RMDN3 SLC43A2 S100A2 ECM2 SYNE1 LCORL DNAH17 MVK HOXC10 DPH6 RGS1 DRC9 GXYLT2 KHDC1L ELL3 PAFAH2 PROS1 DST BARD1 TEF IVL KLHL29 SLC25A18 PANK1 CPD SERPINB3 NOVA1 NLRC3 MMP10 RBP4 PDHA1 SP8 GALNTL5 STEAP4 MMP12 PRKCQ BCAT1 ANAPC5 AXDND1 HSD11B1 NCAPG EPOP CERS3 LNX1 RBM47 MMP27 SLC27A2 JAML POGK APOBEC3B MXD1 TXNDC17 RFX2 PLXNA2 MBNL3 JAM3 CLMP ABCF2 TNFRSF10B FAM117A LMO7 ZNF706 C2orf68 IDH1 SERPINB7 SPPL3 COL14A1 PTPN13 OGN CD34 FZD5 RIDA PDP2 BCL11B SYNE2 CEBPD MAF AHNAK2 TTC39B NSDHL ITK CYB5A IL7R U2SURP TMEM91 SPATA6 UBQLN1 G0S2 KIF21A RTCA SSR3 MMRN1 RBMS3 ADGRF4 PLAAT1 ETV7 SNX21 TLR2 ELMOD2 CEMIP CD24 GAL MME ZDHHC2 ARID1B PPP1R14C SLC50A1 CLCA2 ZNF366 RBKS SUSD2 SUOX OXNAD1 FYRD1 ZNF254 PSD3 ISG15 NR2F2 HAO2 CST7 LUM SEC24A HILPDA TEAD1 SLC16A9 GSTM3 SLC66A1 VSNL1 CIDEC DUSP16 PCP4L1 UPP1 TPR CCL2 CSRP2 GABBR2 RNF180 NBL1 TRAF3IP3 S100A12 ZIC1 NHSL1 CECR2 GDPD3 HOXD10 BACH2 PLAU AQP1 PAK3 KLF4 CNDP2 EMP1 IFT57 EAF2 GK APELA H4C11 NLRX1 ZNF589 MMP28 CELF2 AUNIP ADAMTS15 GSTT2 FITM2 IRS2 UBE2S ABHD5 KRT16 FGFBP2 TRIL ISLR CXCL2 BET1 TNFRSF17 ERCC1 SLC2A9 GATA6 HOXC6 DNASE1L2 FPR3 ANXA3 NR2E1 YKT6 TTC28 MRS2 MMACHC MMP2 SCGB1D2 ZNF273 PSG4 GLRX HBD AADAC CD36 SNX20 PLPP3 ACER3 VCAN PEX16 PATJ MLF1 FHL1 NDC80 FAM199X TENT5A FRMD4A COBL RUFY3 TGFBR3 DDR2 NADK PIGR CLEC12B PIEZO2 SPIRE2 ACADM LEP PPOX SFMBT2 GABRB2 TTLL4 LARP4 DOCK9 MRPS25 CCND1 SUN1 CCR2 NT5E MGST1 INPP4B RTP4 NEFL TXNL4B IL33R GDPD1 SLC22A31 DENND2A HOXD11 CUX2 ECPAS ELL2 POLR3G SIK1 BEAN1 SNRK ANK3 SCARA5 SLC13A4 RIPOR3 DHRS2 SNTB2 NAP1L2 AGT PGAP4 RUBCNL ITGB3 MID2 PLA2G7 POF1B TRAM1L1 LRG1 EPHB1 MFAP5 N4BP2L2 TRHDE CD48 PRXL2A POU2AF1 CBX7 KIF16B AHSP CHL1 PRR9 APCDD1 THY1 ACOX2 KRT2 ENO1 ACO1 CISH CKS2 CTSB COL12A1 IFI27 GNLY POU2F3 EFHC2 IL21R RAB27A IL37 STARD4 NUAK1 ADH7 SMCO4 GATAD2B VWA5A SGPP2 SLC35G1 PKLR GZMA REPS1 PLIN1 CCL8 TRIM55 IER3 KLHDC8B STAT1 ZC2HC1A ZNF423 ZMYM2 SHISA6 CCL20 MT1X MCCC2 HYKK SPRR2B DERL1 F3 ARHGEF10 SYTL5 NCOR2 MDM4 PRSS27 MPC2 TPD52L1 PNISR CFD ACOT4 SMURF2 ADAM12 AUH TFPI SLC30A1 AADACL2 BMP2 AEBP1 NPY5R ZBED2 CORO1A FDFT1 CNTNAP3 FHIT GZMB GADD45G FOXN1 EMX2 HBB DSEL FCN1 DSG3 OGFOD1 ITPRIPL2 TNS1 CD55 PLXNA4 PTPN21 KMO MYADM SPRR3 CXCL9 KATNBL1 H3C6 IFI6 PALM LILRA4 CEP68 NELL2 RGMB ICAM3 PSG7 SYBU NRN1 PDE6A LRRN4CL DPP6 MPPED2 CLCA4 NRTN IL36G KCNB1 HSPB7 ZC3H14 ADAM33 ARMC2 MUC1 CD163L1 KDELR3 SLC47A1 MAP1A CYP7B1 SERPINA5 RABGAP1L CYP39A1 ALAS1 CD248 GALNT13 SYNPO2 ACAT2 CCNB1 SBF2 AWAT1 CDH26 PRMT2 KLK13 HMOX1 WIF1 UST SLC33A2 ACKR4 OLFML1 TMBIM6 RDH11 PDGFRA PIK3C2A ADA2 TRAT1 C1GALT1C1L PPARD ZNF880 PGD EPPK1 CADM3 ACSL5 DNAJA1 ALPK1 DCT CNKSR3 IKZF1 UBIAD1 ZIC2 SAR1A ROR1 REEP5 NLRP2 CXCL8 OCA2 CXCL14 BZW1
